Paper: PMC11094121
Source: Rummagene, which extracts columns of genes from supplementary tables. Genes are given as human symbols even where the study used another organism, and not in the table's order.

Column: 41598_2024_61844_MOESM1_ESM.pdf-1-Gene
Genes (16): APLP2, ARPC2, CAPZB, CFL1, DNAJC10, ENO1, KDELR1, PDIA6, PFN1, PTTG1IP, RCN1, RRBP1, SEC63, SOX4, SSR4, TUBB
